Paper: PMC5648141
Gene lists read by software from the paper's tables and supplementary files (Rummagene). Names were converted to human gene symbols, whatever the organism studied; row order is not kept.

Column: pone.0186004.s006.xls-Totals-Unnamed_0
Caption: kappa coefficient for each resolution within each input size comparison can be found in **S6 File**  Topological kappa coefficients.The Cohen’s kappa coefficient results for each pair of consensus networks used to test stability across topological input sizes. There are 25 different tests in the file. Each test contains 10 network resolutions, each having its own set of four values used to calculate the kappa coefficient.(XLS)  Click here for additional data file
Genes (9): ATP5PF F10 F11 F2 F3 F5 F7 F8 F9
